Source: Rummagene, which extracts columns of genes from supplementary tables. Genes are given as human symbols even where the study used another organism, and not in the table's order.

Genes (9): ATP5PF, F10, F11, F12, F2, F3, F7, F8, F9
Column: sensors-25-07548.nxml-Table_A3-Unnamed_0

Genes (7): ATP5PF, F2, F3, F5, F7, F8, F9
Column: sensors-25-07548.nxml-Table_3-

Genes (5): C2, C3, C4A, PSMD1, QPCT
Column: sensors-25-07548.nxml-Table_3-C_2

Genes (6): CFB, CFTR, CP, DMPK, ENO1, OCA2
Column: sensors-25-07548.nxml-Table_3-C_5

Paper: PMC12737226
